Paper: PMC11653414
Source: Rummagene, which extracts columns of genes from supplementary tables. Genes are given as human symbols even where the study used another organism, and not in the table's order.

Column: v1.xml-TABLE_13-Model_Group; v1.xml-TABLE_15-Model_Group; v1.xml-TABLE_23-Group
Genes (6): C6orf47, PRB3, GPANK1, CLIC1, BAG6, MSH5
